Source: Rummagene, which extracts columns of genes from supplementary tables. Genes are given as human symbols even where the study used another organism, and not in the table's order.

Genes (12): BCL2, CCL17, CCL19, CCL4, CD163, CD86, IL6, MIF, MLKL, RIPK1, RIPK3, TLR4
Column: mmc1.docx-0-Gene

Paper: PMC12032333
